Paper: PMC8546261
Gene lists read by software from the paper's tables and supplementary files (Rummagene). Names were converted to human gene symbols, whatever the organism studied; row order is not kept.

Column: Table1.XLSX-Sheet1-APC_co_inhibition
Caption: Click here for additional data file
Genes (5): PDCD1LG2, NECTIN3, LGALS9, CD274, VSIR

Column: Table1.XLSX-Sheet1-APC_co_stimulation
Caption: Click here for additional data file
Genes (11): CD70, TNFSF9, TNFSF18, ICOSLG, TNFSF15, TNFSF14, SLAMF1, CD58, TNFSF4, TNFSF8, CD40

Column: Table1.XLSX-Sheet1-B_cells
Caption: Click here for additional data file
Genes (10): HVCN1, BACH2, FCRL3, RALGPS2, FCRL1, CD79A, BANK1, CD79B, BTLA, BLK

Column: Table1.XLSX-Sheet1-CCR
Caption: Click here for additional data file
Genes (259): IL9, CCL26, ILF3, BMP8B, CSF2RA, TGFB3, TNFSF15, CCR8, IL12RB2, TNFSF10, IFNL2, IL23R, IL11, TNFRSF10A, IL27, CCRL2, XCL2, BMPR1A, BMPR1B, IL17RE, CXCL9, IL25, TNFRSF12A, IL17REL, CCL3L1, IL10RA, CSF2RB, IFNAR2, CCR6, CCL22, IL22RA2, BMP10, IL2RA, IL17RD, CCL16, TNFRSF18, TGFBR3, CXCL16, IL7, IFNAR1, CXCL12, IL5, TNFRSF13C, IL15, IL2RG, IFNE, TIPE1, TNFRSF21, BMP5, TNFSF14, IL34, CCR1, IL27RA, IL22RA1, CXCL17, IL13RA1, CXCR1, CCR9, IFNK, EPOR, IL6ST, IL17RB, TIPE2, TNFRSF25, BMPER, TNFRSF1A, CXCR3, TNFRSF17, IFNA17, CCL21, TNFRSF4, IL12B, CCR2, CCL25, TNFSF11, IL1R2, IL19, CCR3, IFNGR1, IL31RA, ILKAP, IL1A, CXCL3, CCL8, TNFSF13, CCL2, XCL1, CCL5, CXCL10, IL18, CX3CR1, CCL18, IFNB1, TNFRSF6B, EPO, CXCL2, CXCR5, IFNA16, IL12A, IL22, CSF3, TNFRSF10C, IL36B, TGFBRAP1, IL17D, CXCL14, IL17A, CCL3, CCL28, IFNA7, IL1RAP, TNFSF4, IL7R, CCL11, IL37, TPO, IL36R, IL26, TNFRSF13B, TGFBI, TGFB1I1, TGFB1, IFNL3, ILK, TNFSF12, CCL7, CCR10, IL33R, BMP3, IL36RN, IL1RAPL2, CCL4, IL18R1, CCL24, BMP6, TNFRSF11A, IFNA10, CSF1, IL21, IL4I1, IL13RA2, BMP15, TNFRSF14, CXCL13, TNFSF12-TNFSF13, IL18RAP, CXCL6, IFNG, IFNA4, IL11RA, TNFAIP6, CXCR2, IL36A, IL13, CCL4L1, IFNA8, IL6, IL3RA, CCL14, IL17F, TNFAIP8, CCL13, CSF1R, IFNA1, CCL1, IL16, IL1RAPL1, IL20RB, CCL15, IL15RA, IL17RA, IL1RN, TIPE3, IL2, ILDR1, IL4, IFNW1, IFNA14, TNFAIP3, CCL23, CCR5, IFNA21, IL4R, CCR4, CCL27, IFNA6, IL33, CCL17, ILDR2, IFNA2, TNFRSF8, TGFB2, IL20RA, CX3CL1, TNFRSF10B, TNF, TNFRSF10D, TNFRSF1B, BMP2, IL21R, IL3, TNFRSF19, IFNLR1, BMP1, CXCL8, CSF2, IL12RB1, IL5RA, IFNGR2, IL24, IFNL1, IL10, TNFSF18, IL17B, TGFBR2, IL23A, IL17RC, CXCR4, BMPR2, TNFRSF11B, CCR7, IL32, IFNA5, CXCL11, HACL2, NOCT, IL1R1, IL9R, IL36G, BMP4, CXCL1, TGFBR1, TNFRSF9, TNFSF8, IL17C, CCL20, ILF2, IL2RB, TNFSF9, CXCR6, CCL19, IL6R, CXCL5, IL38, CSF3R, IL18BP, IL31, CCL3L3, IL10RB, IFNA13, TNFAIP1, TGFA, BMP7, IL1B, TNFSF13B, IL20, BMP8A, BMP2K, TNFAIP2

Column: Table1.XLSX-Sheet1-Check-point
Caption: Click here for additional data file
Genes (47): CD27, CD80, TNFRSF4, TIGIT, CD28, ICOS, HAVCR2, BTNL2, LGALS9, LAG3, TNFRSF8, VTCN1, PDCD1, TNFRSF9, CD200R1, KIR3DL1, NRP1, CD40LG, CD244, CD86, CD40, TNFSF9, TMIGD2, CD48, TNFSF4, TNFSF14, CD274, TNFRSF14, ADORA2A, HHLA2, BTLA, CD44, CD160, LAIR1, IDO2, IDO1, CTLA4, TNFRSF25, VSIR, PDCD1LG2, TNFSF18, CD200, ICOSLG, TNFSF15, TNFRSF18, CD70, CD276

Column: Table1.XLSX-Sheet1-HLA
Caption: Click here for additional data file
Genes (20): HLA-E, HLA-DOB, HLA-DQA1, HLA-DMB, HLA-DRB1, HLA-B, HLA-DPA1, HLA-DQB1, HLA-G, HLA-DMA, HLA-DPB1, HFE, HLA-C, HLA-A, HLA-DQA2, HLA-DQB2, HLA-F, HLA-DOA, HLA-DRA, HLA-DRB5

Column: Table1.XLSX-Sheet1-Inflammation-promoting
Caption: Click here for additional data file
Genes (15): STAT1, IFNG, CD19, GNLY, TBX21, IL12A, CXCL13, IL12B, GZMB, CXCL9, CCL5, PRF1, IRF1, CXCL10, CD8B

Column: Table1.XLSX-Sheet1-Macrophages
Caption: Click here for additional data file
Genes (9): CLEC5A, TM4SF19, GPNMB, FUCA1, LGMN, MMP9, HS3ST2, CD68, CYBB

Column: Table1.XLSX-Sheet1-Neutrophils
Caption: Click here for additional data file
Genes (9): KDM6B, MEGF9, EVI2B, HSD17B11, PADI4, MNDA, NLRP12, SELL, TRANK1

Column: Table1.XLSX-Sheet1-Parainflammation
Caption: Click here for additional data file
Genes (40): PLA2G2A, MX1, IFITM3, BST2, CD14, HMOX1, OAS3, TLR2, CXCL10, ANXA1, PLA2G2D, REL, ITGA2, PTGES, IFIT3, BLNK, SCARB1, IL1RN, PPARG, OAS2, CCND1, OAS1, LGMN, IL33, AIM2, TNFRSF12A, CXCL9, NOX1, MMP7, TIRAP, ICAM1, ISG15, IFIT2, MX2, PLAUR, IFIT1, PLAT, RETNLB, CD44, CD276

Column: Table1.XLSX-Sheet1-pDCs
Caption: Click here for additional data file
Genes (10): CXCR3, CLEC4C, IRF8, PLD4, GZMB, PTCRA, IRF7, IL3RA, LILRA4, PHEX

Column: Table1.XLSX-Sheet1-T_cell_co-inhibition
Caption: Click here for additional data file
Genes (10): LAIR1, CD160, LAG3, TIGIT, VSIR, BTLA, CD244, HAVCR2, CD274, CTLA4

Column: Table1.XLSX-Sheet1-T_cell_co-stimulation
Caption: Click here for additional data file
Genes (13): ICOS, TNFRSF4, TNFRSF9, CD2, TNFRSF8, TNFSF14, SLAMF1, CD226, CD27, TNFRSF18, CD40LG, TNFRSF25, CD28

Column: Table1.XLSX-Sheet1-Th1_cells
Caption: Click here for additional data file
Genes (8): CSF2, STAT4, IL12RB2, IFNG, LTA, CTLA4, TBX21, CD38

Column: Table1.XLSX-Sheet1-Th2_cells
Caption: Click here for additional data file
Genes (6): CXCR6, IL26, GATA3, PMCH, LAIR2, SMAD2

Column: Table1.XLSX-Sheet1-TIL
Caption: Click here for additional data file
Genes (118): CD79A, LILRB1, GPSM3, CD86, ITM2C, IL16, CD8A, MZB1, CD27, LPXN, CD48, CFH, CLEC2D, IL2RB, PARVG, CORO1A, LY9, GIMAP5, GPR171, MFNG, PIK3CD, CCL5, KLRK1, CD53, CYBB, PVRIG, IKZF1, TBX21, CD40, MAL, THEMIS2, CCR2, CD38, NCF4, NLRC3, P2RY8, IL2RG, PAG1, INPP5D, PLEK, GIMAP6, SELL, CD52, ARHGAP30, KLHL6, FCRL5, GPR18, SH2D1A, SIRPG, MPEG1, PTPRCAP, XCL1, TIGIT, LCP2, FCRL3, STK10, SELPLG, ARHGAP15, F5, SASH3, KLRD1, SIT1, GIMAP7, SPNS1, VAMP5, HCST, TRAT1, CCR7, SLAMF1, PLAC8, PAX5, MS4A1, IFFO1, ARHGAP25, DOCK2, IL7R, TNFRSF4, PRKCQ, CD3D, CST7, GLYR1, CFHR1, ACAP1, STAT4, HCLS1, CD28, IRF4, TBC1D10C, IL10RA, RIPOR2, DOCK11, MS4A6A, ITGA4, TRAF3IP3, CD2, SLAMF6, NCKAP1L, CSF2RB, CD3G, PRKCB, CD6, ICOS, LAT, FYB1, ITK, LAX1, EVI2B, DOK2, PTPRC, TCL1A, CD247, ARHGAP9, GIMAP4, LCK, XCL2, GZMK, CD3E, TARP

Column: Table1.XLSX-Sheet1-Treg
Caption: Click here for additional data file
Genes (70): CHST7, HS3ST3B1, PTPRJ, NAB1, ADAT2, TMPRSS6, TRAF3, TIGIT, SSH1, IL21R, TMEM184C, AHCYL1, SOCS2, TNFRSF4, KSR1, RRAGB, CD274, THADA, IL1R2, ANKRD10, ERI1, ZBTB38, NETO2, ADPRH, MAGEH1, LTA, TMT1A, LIMA1, LY75, NPTN, GCNT1, LAYN, ETV7, CD177, FKBP1A, GRSF1, CSF2RB, VDR, ENTPD1, ICOS, ACSL4, CHRNA6, CASP1, SLC35F2, BCL2L1, LEPROT, LAX1, CSF1, RNF145, ACP5, NFAT5, CTSC, CHST2, IKZF2, HTATIP2, IL12RB2, ZNF282, CCR8, HSDL2, LAPTM4B, SSTR3, BATF, TNFRSF18, NDFIP2, NFE2L3, CTLA4, CADM1, JAK1, IL1R1, TFRC

Column: Table1.XLSX-Sheet1-Type_I_IFN_Reponse
Caption: Click here for additional data file
Genes (10): IFIT2, RSAD2, IFIT3, DDX4, IFIT1, MX2, TNFSF10, IRF7, ISG20, MX1
